Gene lists read by software from the paper's tables and supplementary files (Rummagene). Names were converted to human gene symbols, whatever the organism studied; row order is not kept.

Genes (22): ALDH1A2 CADM2 CELSR2 CPS1 CYP2R1 DCST2 DGAT2 FOXO6 GALNT2 GC GRID1 HAL KLK10 PADI1 PDILT PEX10 PLA2G3 SEC23A SULT2A1 TMEM151A UGT1A5 VGF
Column: nutrients-14-04408.nxml--Gene_SNP

Paper: PMC9606877
